Paper: PMC12267690
Gene lists read by software from the paper's tables and supplementary files (Rummagene). Names were converted to human gene symbols, whatever the organism studied; row order is not kept.

Column: 41597_2025_5550_MOESM1_ESM.xls-Table_S3-Table_S3_Gene_sets_for_benchmarking
Genes (745): CDK4 FNBP1 PIK3R3 ATIC EPHA3 JAK2 BCL2L12 RBM10 ARNT KMT2C CBLC TRA HSP90AB1 ATRX ROBO2 ZNF521 KDM5A PPARG ATP1A1 PER1 FIP1L1 BCL7A RNF213 ALDH2 CDH11 MAP3K13 RABEP1 EIF4A2 RAC1 MET BAX BCL6 CTCF CD28 ZFHX3 ELK4 KLF4 PAX8 MUC6 BAP1 BAZ1A RAD17 SRSF2 IL2 RFWD3 KNSTRN BCL11B CYLD CRNKL1 RANBP2 PABPC1 RBM15 PDGFB PIK3R1 SUZ12 SRC IGH VAV1 SET FKBP9 NRG1 ZNF429 MAFB PHOX2B MAP3K1 PCBP1 GATA2 TLX1 SGK1 STAT6 NFKBIE NPM1 MYD88 CTNND2 JUN TRIM33 ERBB2 HOXA9 NFKB2 MLLT1 SETDB1 GMPS KDSR FBXO11 AFF3 TEC HNRNPA2B1 ERCC2 RPN1 AKT2 MGMT FUBP1 CLP1 FES PDCD1LG2 RMI2 NKX2-1 ERCC4 POLQ PRKACA YWHAE ERBB4 FGFR2 FLCN HSP90AA1 EPAS1 GNAQ NCKIPSD MTCP1 CYSLTR2 HOOK3 SDHB TPR TAL2 HNF1A CCNB1IP1 CHD2 PAX5 CREB3L1 KIT AFF1 PTEN IRS4 BTK CD209 NCOA4 CXCR4 DDX10 SETD2 AKAP9 KCNJ5 PSIP1 MAML2 NTHL1 TAL1 POLR2A IKZF3 LMO2 ZNF384 FLT3 STAG2 CDX2 FOXO1 EML4 AFF4 TAF15 POU2AF1 PIM1 STAT5B SNX29 PTPN13 H3-3A ITK RHOA NUMA1 PTPRB TCF3 GPHN LIFR EGFR ALK TNFAIP3 BCL9 MLLT10 PMS2 BCL11A CDKN2C FEV TMEM127 RAD51B NCOR1 DICER1 DAXX NTRK3 FAM47C CUL3 CIC SND1 CSF1R ZEB1 GPC3 TSHR RALGDS MLH1 COL2A1 USP9X CNBP PLAG1 GLI1 SMARCD1 PPP6C CHD4 FAT1 ANK1 STRN N4BP2 NFATC2 ARHGAP26 CHCHD7 CTNNA1 STAT3 SEPTIN9 SUFU RNF43 FAT4 RECQL4 BRD3 SHTN1 FH DDB2 CDKN2A MSI2 KNL1 CCR4 MLLT3 TBL1XR1 SMARCE1 CDKN1A TRD ETV6 UBR5 NUTM1 MACC1 MDM2 CDH1 EIF1AX CTNND1 CEP89 LPP REL ACVR1B ARID1A ETNK1 SMAD3 CAMTA1 PIK3CA FADD TNC CCND3 MAP2K4 MSH2 BCOR TFEB RPL5 LRIG3 MLF1 PPFIBP1 LASP1 BRCA1 NOTCH2 KLK2 NBN TSC1 TRIP11 TGFBR2 SPOP DCTN1 FOXA1 GRM3 PRKAR1A RARA TOP1 CCNC CHIC2 HMGA1 MAX MAP2K2 CIITA PATZ1 NSD3 COX6C MAP2K1 SBDS PHF6 RGS7 CHST11 HGF GOLGA5 HLF PRF1 MYCL NUTM2B FLNA SETBP1 FCRL4 CBLB WAS DDX3X ZNRF3 TERT MAPK1 PIK3CB ATP2B3 CCND2 WNK2 SH2B3 P2RY8 TP53 RGPD3 FANCC EZR BTG1 RUNX1 S100A7 LZTR1 CNOT3 PTPRT FAM131B MUC1 ACKR3 NFIB TFRC PBRM1 IL6ST ACSL3 CEBPA ATF1 VHL CCDC6 MYB ZMYM2 KAT6B NF2 CREB3L2 FHIT CBL PLCG1 EED FEN1 SETD1B FBXW7 ARHGEF10 AKT1 PCM1 GOLPH3 ASXL2 FANCG SH3GL1 SEPTIN5 NAB2 CCR7 EPS15 XPC ELL PTPN11 HIP1 BRCA2 ZBTB16 HOXA13 BCL2 KIAA1549 PTCH1 FOXL2 CBFB FANCF RPL10 MTOR DGCR8 HMGA2 SKI CRTC1 DROSHA TMSB4X MLLT11 CNTNAP2 NIN MEN1 EWSR1 TBX3 NCOR2 FAT3 USP8 NUTM2D RAD50 FLI1 PRCC HLA-A SIX1 SSX4 GPC5 SIX2 APC FGFR4 PTPRD A1CF HOXD13 MDM4 SDC4 NACA SPECC1 RB1 BIRC3 ATM CTNNA2 SPEN TNFRSF17 TMPRSS2 IGL MLLT6 TRAF7 EBF1 SDHAF2 ESR1 FSTL3 RET B2M BIRC6 CLTCL1 DNAJB1 DNM2 SOX2 ABL1 CDH10 CARD11 ASPSCR1 H3-3B BMPR1A LARP4B CREB1 CD274 PWWP2A FCGR2B XPO1 FOXO3 TET1 ERCC3 NR4A3 DCC ZRSR2 KAT6A MUTYH MECOM PICALM ISX PPP2R1A POT1 SMAD4 AR ARID1B SUB1 NSD2 IDH1 ARHGAP35 HOXC13 TCEA1 CACNA1D BUB1B SIRPA PAX7 KLF6 ABI1 FOXO4 NDRG1 CYP2C8 PRPF40B MYC SSX2 MPL MYH9 PTPN6 IL7R CPEB3 GAS7 IGK PML XPA USP6 LRP1B PRDM2 ZNF331 PDGFRA PTPRK PTK6 TNFRSF14 SMO SLC45A3 CD74 WDCP NSD1 TLX3 ECT2L LEPROTL1 POLD1 MAF ETV5 NUP214 TPM3 ERG NFE2L2 CHEK2 TCF7L2 BCLAF1 BCL3 ACVR1 CDH17 CNBD1 EP300 BRD4 MYH11 PRRX1 MSN CCNE1 SDHA MITF SOX21 FBLN2 STAG1 SF3B1 CDKN1B MB21D2 PLEC IGF2BP2 ARHGEF12 HOXC11 FOXR1 POU5F1 ITGAV KTN1 BCR DDX5 PDE4DIP JAZF1 CTNNB1 SFPQ WT1 CBFA2T3 GNAS WIF1 CASP9 FANCE ARAF RHOH BARD1 WRN ERBB3 DDR2 TNRC18 GATA3 KDR FOXP1 ETV1 FGFR1 SDHD TSC2 FGFR3 KMT2D MUC4 SMC1A SSX1 TCL1A SS18L1 LYL1 PBX1 LATS2 BCORL1 PPM1D CNTRL SMAD2 MN1 FANCA CDK6 NTRK1 TFPT POLG BMP5 CUX1 RAP1GDS1 NUP98 MYCN NOTCH1 BTG2 TFG OLIG2 ABL2 IKBKB ARHGEF10L HERPUD1 WWTR1 ID3 BRIP1 ELF4 DDX6 SYK PMS1 AMER1 RUNX1T1 CLIP1 DCAF12L2 ROS1 SDHC GRIN2A RRAS2 NRAS SS18 KAT7 QKI NCOA1 JAK1 OMD GNA11 STK11 PRKD1 LCP1 TCF12 LYN LHFPL6 LSM14A MALT1 COL3A1 CARS1 HOXD11 LATS1 NONO CRLF2 ZCCHC8 FUS AFDN SALL4 TFE3 ACVR2A CSF3R ELF3 CDC73 DDIT3 VTI1A NR2F2 HOXA11 TENT5C KEAP1 TET2 BLM SOCS1 LMNA CREBBP RPL22 CANT1 AKT3 ACSL6 PAFAH1B2 JAK3 DEK EPHA7 BRAF BCL9L MUC16 TPM4 CD79B SFRP4 MYOD1 COL1A1 CRTC3 CDK12 APOBEC3B FANCD2 RAP1B PALB2 CALR ZNF479 CSMD3 NBEA HEY1 GOPC CEP43 ZMYM3 MRTFA FAM135B GATA1 SMARCB1 PAX3 CD79A TRIM27 LEF1 MYO5A RSPO2 THRAP3 MSH6 GSK3B H4C9 ARHGAP5 RAF1 BCL10 EXT1 NTRK2 ERC1 HIF1A ELN CCND1 TRIM24 CASP8 LMO1 EXT2 PRDM1 IRF4 PRDM16 KRAS SRSF3 CASP3 AXIN1 CLTC SRGAP3 TRB RAD21 MNX1 ATR SEPTIN6 ERCC5 POLE ASXL1 PDGFRB EIF3E FAS SLC34A2 MED12 FLT4 IKZF1 HRAS ETV4 KMT2A TRRAP AXIN2 PTPRC ARID2 IDH2 ASPM RXRA NF1 RSPO3 USP44 H3C2 KDM5C SMARCA4 KIF5B PREX2 PRKCB NT5C2 TP63 KDM6A DNMT3A STIL EZH2 PIERCE2 NCOA2 U2AF1 LCK IL21R

Column: 41597_2025_5550_MOESM1_ESM.xls-Table_S3-Unnamed_1
Genes (99): GNA11 EP300 VHL CARD11 BRCA2 MYC AKT1 SMARCA4 MAX PDGFRA STK11 HNF1A MSH2 FGFR3 MLH1 PTEN PTCH1 PIK3CA CCNE1 EZH2 NFE2L2 TRAF7 APC RNF43 CREBBP SUFU ALK TSC2 RB1 SETD2 RET HRAS ABL1 SMAD4 STAT3 MYD88 FLT3 MEN1 BRAF PRKAR1A BAP1 WT1 MYCL NOTCH2 ATM GATA3 SOCS1 FAS GNAS SMO AMER1 BCL6 MAP2K1 PAX5 MET TSHR CDKN2C CDKN2A NKX2-1 ERBB2 NRAS TERT TET2 KDM6A TP53 EGFR PIK3R1 TNFAIP3 REL MYCN AXIN1 KRAS MDM2 DICER1 SMARCB1 MAP2K2 CTNNB1 CDH1 NOTCH1 TSC1 FGFR2 MDM4 NF1 KDR CEBPA FBXW7 MAP2K4 BRCA1 KMT2A IDH1 CYLD KIT MSH6 NF2 SOX2 GNAQ AKT2 MITF JUN

Column: 41597_2025_5550_MOESM1_ESM.xls-Table_S3-Unnamed_2
Genes (216): PPM1D KMT2A CTNNB1 DPH3 ARID1A KMT2C FUBP1 H3-3A AP3B1 TP53BP1 TMPRSS2 BRCA2 MSH6 CREBBP GATA3 EYA4 MTRR JAK3 IGLL5 IKZF1 EWSR1 PREX2 EGFR RAF1 DDR2 AR NFKBIA FOXL2 CCNE1 EZH2 TPM4 PTCH1 ESR1 PCLO HCK GNAQ SDHA APC SESN1 IKBKB VHL FBXO11 RAD50 KRAS AMER1 FGF23 HLA-E ERG CCND2 GSTP1 CDKN2C RSPO1 RNF213 ARAF TERT MEF2B BCOR PAXIP1 MSH2 HNF1A SETD2 MLH1 CDKN1B BCL7A IGF1R NCOA2 HPCAL1 JAK1 RHOA HOXA9 TPM3 MYH9 CASP8 MITF NFKBIE KMT2D FRS2 CBLB SOCS1 SEPTIN9 IDH2 BCL6 ITPKB FOXA1 BRCA1 TCF7L2 EPCAM CCND1 CDK17 PPP2R1A BRAF NF1 KDR MAP2K1 MYCN CDK12 RB1 EHBP1 STAT5B PMS2 ZHX2 MYD88 ZNF217 TSC2 FGFR2 NOTCH2 FBXW7 CDH1 NRAS ERBB4 AKT1 FAT4 RET MCL1 STAT6 GNA11 PDGFRA JAK2 SMARCA4 MSC BCAT1 CDK6 EML4 ROS1 GNAS NTRK3 PIK3CA CYP2D6 SRC SOX17 FCGR3A ABL1 NPTX2 LRP1B SMAD4 SFRP1 CHD4 TTN RAC1 LRP6 H3-5 TNFRSF14 FGFR1 ATM PBRM1 LAG3 TNFAIP3 DNMT3A WNT5A NFE2L2 FAT3 BCL2L11 IDH1 TOP2A MDM2 STK11 WIF1 KDM2B KEAP1 STRN CEBPA THSD7B NARS1 CDKN2B TGFBR2 NOTCH1 ALK FGFR4 ERRFI1 DIS3 ANO1 CTCF PIK3R1 SPEN NPY CDK4 XRCC1 SMARCB1 HRAS TACC3 RAD51D PTPN11 MYC RIF1 TET2 PALB2 CDKN2A PAX3 ZNF880 B2M HSP90AA1 CNTNAP4 FGFR3 BCL2L1 MATN2 U2AF1 KIT NTRK1 KIF5B TP53 BTG2 ITGA3 GRIA4 ERBB3 ADD1 ALOX12B MUC16 KMT2B PTEN NCOA1 ERBB2 ACVR1 PBX1 BTK RICTOR MET

Column: 41597_2025_5550_MOESM1_ESM.xls-Table_S5-Table_S5_Variants_related_to_drug_resistance_and_therapy_in_gastrointestinal_system_cancer_at_the_Variant-level
Genes (27): FGFR3 NTRK1 KRAS MAP2K1 SRC NRAS NTRK3 TPM4 AR BRAF RET ERBB2 ALK ERBB4 KIF5B EGFR PTEN HSP90AA1 EHBP1 AKT1 PIK3CA NPY TSC2 FGFR2 MET ROS1 KIT

Column: 41597_2025_5550_MOESM1_ESM.xls-Table_S6-Unnamed_6
Genes (44): KEAP1 STK11 ASXL1 PTEN NFE2L2 HGF SMAD4 ERBB2 SMARCA4 QKI CDK4 MED12 PIK3CA HDAC9 ATM RICTOR MAP2K1 KDR SF3B1 CDK8 KIT KRAS AR LRP1B BRAF EGFR ARID1A DPYD SETD2 NQO1 RB1 CTNNB1 DNMT3A SOX2 TP53 NF1 FBXW7 APC AKT1 CDKN2A RET TYMS NTRK3 HRAS

Column: 41597_2025_5550_MOESM1_ESM.xls-Table_S8-Table_S8_Tumor_driver_genes_identified_in_Breast_Cancer
Genes (52): NF1 BRCA1 GNAS MAPK1 BRAF ARID1A AR DDR2 FBXW7 HRAS RAF1 RHOA NTRK3 FGFR1 ATM GATA3 SMAD4 ESR1 RB1 ERBB2 CDKN2A MAPK3 BRCA2 TSC1 APC TP53 ARAF MET NFE2L2 MYC FGFR3 CDH1 STK11 HNF1A PTEN PIK3CA IDH2 MLH1 RET PTPN11 NOTCH1 KIT FGFR2 EGFR MTOR CCND1 ALK AKT1 NTRK1 CTNNB1 PDGFRA KRAS
